Paper: PMC6609395
Source: Rummagene, which extracts columns of genes from supplementary tables. Genes are given as human symbols even where the study used another organism, and not in the table's order.

Column: 12862_2019_1462_MOESM7_ESM.xlsx-chicken_genes-Chicken_Name_Ensembl
Caption: file 5: Figure S2. These genes (A) present a preferential relative expression in testes (**7**)  Table S5. Primer sequences used for expression analysis (qRT-PCR) of the mouse (Additional file 4: Figure S1) and chicken genes (Fig. 3 and Additional file 5: Figure S2) (XLSX 33 kb)
Genes (24): ACE ARMC3 BOLL CCNA1 DAZL DDX3X DNAAF11 HNRNPDL KLHL10 LRRC46 MYH15 NDST4 ODAD2 PABPC1 PKD2L1 RBMX RHOA RNF17 TDRD1 TDRD5 TDRD6 TDRD9 TESMIN ZMYND10
